Paper: PMC5614546
Source: Rummagene, which extracts columns of genes from supplementary tables. Genes are given as human symbols even where the study used another organism, and not in the table's order.

Column: main.nxml--Gene
Caption: (Roche Diagnostics GmbH, Mannheim, Germany), and TaqMan Probes (Life Technologies Japan) for each gene (**Table 1**)  TaqMan probes for quantitative PCR and relative gene expression levelsGAPDHMMP-1MMP-2MMP-3MMP-7MMP-9MMP-14
Genes (6): MMP14, MMP9, GAPDH, MMP7, MMP2, MMP3
